Gene lists read by software from the paper's tables and supplementary files (Rummagene). Names were converted to human gene symbols, whatever the organism studied; row order is not kept.

Genes (10): AKAP9 ANK2 HCN1 HCN2 HCN3 HCN4 KCNH2 KCNQ1 RYR2 SCN5A
Column: fneur-11-00925.nxml--Gene
Caption: several other cardiac and LQTS genes (25, 34), have been identified in SUDEP cases (**Table 1**)  Nonsynonymous variants in cardiac arrhythmia genes that have been identified in sudden unexpected death in epilepsy (SUDEP)AKAP9ANK2HCN1HCN2HCN3HCN4KCNH2KCNQ1RYR2SCN5A

Paper: PMC7505992
